Source: Rummagene, which extracts columns of genes from supplementary tables. Genes are given as human symbols even where the study used another organism, and not in the table's order.

Genes (69): ABCC8, ACE, ACHE, ADRA1A, ADRA2A, ADRB1, ADRB2, AGTR1, ALOX5, AOC3, ATP1A1, ATP4A, CA1, CACNA1C, CACNA1E, CHRM1, CHRM3, CHRNA2, CHRNA3, CHRNA4, DDC, DRD2, ETFDH, GABRA1, GABRB3, GCGR, GRIN3A, GSS, GSTA2, GUCY1A2, HDAC9, HMGCR, HRH1, HRH2, HTR1A, HTR2A, HTR2C, HTR3A, HTR4, ITGAV, KCNK3, NPR1, NR3C1, NR3C2, OPRM1, OXTR, P2RY12, PGR, PLG, PPARG, PTGER3, PTGFR, PTGS1, PTGS2, RYR1, SCN10A, SCN1A, SCN5A, SCNN1A, SLC12A1, SLC12A3, SLC5A2, SLC6A2, SLC6A3, SLC6A4, TPO, TUBA1A, VDR, XDH
Column: mmc2.csv--Target_protein
Caption: Table S5. Confidence and interaction scores for WHO essential drugs and their target proteins, related to Figure 2

Paper: PMC9549714
